Source: Rummagene, which extracts columns of genes from supplementary tables. Genes are given as human symbols even where the study used another organism, and not in the table's order.

Genes (8): SPP1, COL3A1, COL1A1, CD68, IL1B, OLR1, GAPDH, TTR
Column: 41588_2026_2774_MOESM4_ESM.xlsx-Suppl_Table_18-Supplementary_Table_18_qPCR_primers_used_in_this_study

Genes (6): OLR1, COL1A1, CD68, SPP1, COL3A1, TTR
Column: 41588_2026_2774_MOESM5_ESM.xlsx-Supplementary_Figure_3C-Unnamed_0

Genes (7): COL1A1, SPP1, OLR1, TTR, IL1B, COL3A1, CD68
Column: 41588_2026_2774_MOESM5_ESM.xlsx-Supplementary_Figure_3E-Unnamed_0

Paper: PMC13649586
